Paper: PMC6827427
Source: Rummagene, which extracts columns of genes from supplementary tables. Genes are given as human symbols even where the study used another organism, and not in the table's order.

Column: Table_2.xlsx-LGG-ceRNA1
Caption: perturbation test to get significant ceRNA pairs driven by CNV (see Materials and Methods, **Supplementary Table 2**)  List of the significant ceRNA pairs driven by CNV  Click here for additional data file
Genes (38): AHCYL2, C8orf33, C8orf82, CDKN2A, CDKN2B, CEP41, COMMD5, COPG2, CPSF1, CYC1, DGAT1, ELAVL2, EPPK1, GLI4, GRINA, HSF1, JRK, KIFC2, KLHDC10, KLHL9, LRRC14, MAF1, MKLN1, MTAP, NRBP2, PPP1R16A, RECQL4, RPL8, SCRIB, TIGD5, TNPO3, VPS28, ZC3H3, ZC3HC1, ZFP41, ZNF517, ZNF696, ZNF707

Column: Table_2.xlsx-GBM-ceRNA1
Genes (9): CDKN2A, DTX3, ELAVL2, KIF5A, KIT, KLHL9, MARCHF9, PDGFRA, VOPP1

Column: Table_2.xlsx-GBM-ceRNA2
Genes (213): AGA, AHCYL1, ALDOC, ANKRD13B, ANXA5, APBB2, ARAP2, ARL4C, ASB13, ATAD2, ATP8A1, ATPAF1, BAMBI, BBS2, BCL11A, BMAL1, CA2, CACNA2D3, CAMKK2, CASK, CCNA2, CDCA5, CDK2AP1, CDK5RAP1, CDKN1C, CECR2, CENPN, CLASP2, COBLL1, COPS7A, CPE, CPEB3, CPEB4, CRMP1, CSNK2A1, CTPS2, CYB5D2, DAG1, DDX49, DENND2B, DENND5A, DEPP1, DFFB, DIP2B, DNAJA3, DNAJC18, DNER, DPF2, DPYSL3, DTX4, DYRK1A, EDC3, EPDR1, ESS2, FAM199X, FHL1, FLVCR1, FMN2, FOXM1, GDPD1, GFOD1, GINS1, GLCCI1, GNPTAB, GPR180, GPR37, GPSM2, GYG1, H2AX, HEMK1, HIP1R, HIPK2, HOXA7, HOXD8, HVCN1, ISL2, ITGA6, ITGB8, KAT6B, KAT7, KCNK1, KCTD5, KIF18A, KIF20A, KIF21A, KLF9, KLHL23, LCMT2, LPAR5, LYSMD2, MAP2, MARCHF9, MATCAP2, MAZ, MFSD2A, MICAL3, MINDY1, MLXIPL, MPI, MTMR1, MYBL1, NCKAP5, NDRG3, NEU3, NIPSNAP1, NLN, NMB, NONO, NR2E1, NSMCE4A, NUF2, NUP35, NUSAP1, OGFRL1, OSCP1, PAM, PDIK1L, PEA15, PIEZO2, PIP4K2B, PKP4, PLCL1, PLEKHH1, PMP22, PNPLA8, POGK, POLQ, POU3F2, PPM1D, PRR11, PRUNE2, PTGR3, QKI, RAB7A, RAC1, RAD21, RAD51, RALGPS1, RBM4, RBMX2, RETREG1, RFC5, RHPN2, RNF14, RNPS1, RPA2, RUFY3, SALL1, SALL3, SAP30BP, SCAI, SCAMP5, SEC22C, SEPTIN8, SETD1A, SFXN2, SIM2, SLC39A6, SLC44A1, SLC60A1, SLC9A6, SLIT1, SNCA, SNRNP27, SNX4, SOX6, SRSF7, SSTR1, ST3GAL3, STARD3NL, STMN1, STOX2, STX12, SYBU, SYT11, TANC2, TAX1BP1, TCF7L2, TET3, THAP5, TIPARP, TMEM161B, TMEM219, TMEM9B, TMOD2, TMSB15B, TNPO2, TNRC6C, TOB1, TRAK1, TRIB2, TSPAN3, TSPAN7, TUB, UBE2D2, UBE2O, UCK1, VAMP3, WBP2, WDR77, WWC1, WWOX, ZBTB39, ZFP36L2, ZMIZ1, ZMYM3, ZNF207, ZNF3, ZNF609, ZNF652, ZNF704, ZNF711, ZNF778

Column: fgene-10-01055.nxml--CNV-driven_ceRNA
Caption: we found that the CNV-driven prognosis factors also showed high correlation with histological subtype (**Table 4**)  Fisher exact test of histological subtypes and copy number status of CNV-driven ceRNAsAstrocytomaMTAPELAVL2KLHL9CDKN2ACDKN2BRP11-321L2.2
Genes (18): ARHGAP39, CEP41, ELAVL2, GRINA, KLHDC10, KLHL9, LY6K, MTAP, PPP1R16A, PUF60, RECQL4, SCRIB, TNPO3, VPS28, ZC3HC1, ZFTRAF1, ZNF517, ZNF707

Column: fgene-10-01055.nxml--ceRNA
Genes (5): CDKN2A, CDKN2B, ELAVL2, KLHL9, MTAP

Column: Table_1.xlsx-LGG-CNV-driven_gene
Caption: number status and gene expression were considered to be CNV-driven genes (P < 0.05, **Supplementary Table 1**)  List of the CNV-driven genes  Click here for additional data file
Genes (51): ADCK5, AHCYL2, ARHGAP39, C8orf33, C8orf82, CDKN2A, CDKN2B, CEP41, COMMD5, COPG2, CPSF1, CYC1, DGAT1, DMRTA1, ELAVL2, EPPK1, GLI4, GRINA, HSF1, JRK, KIFC2, KLHDC10, KLHL9, LRRC14, LY6K, MAF1, MKLN1, MTAP, NRBP2, PLEC, PPP1R16A, PSCA, PUF60, PYCR3, RECQL4, RPL8, SACK1H, SCRIB, TIGD5, TNPO3, VPS28, ZC3H3, ZC3HC1, ZFP41, ZFTRAF1, ZNF250, ZNF251, ZNF517, ZNF623, ZNF696, ZNF707

Column: Table_1.xlsx-GBM-CNV-driven_gene
Caption: number status and gene expression were considered to be CNV-driven genes (P < 0.05, **Supplementary Table 1**)  List of the CNV-driven genes  Click here for additional data file
Genes (38): AGAP2, ATP23, B4GALNT1, CCT6A, CDK4, CDKN2A, CDKN2B, CHCHD2, CHIC2, CTDSP2, CYP27B1, DCTN2, DDIT3, DMRTA1, DTX3, EGFR, ELAVL2, KIF5A, KIT, KLHL9, LANCL2, MARCHF9, MBD6, METTL1, MLLT3, MTAP, NIPSNAP2, OS9, PDGFRA, PIP4K2C, PSPH, PTEN, SEC61G, SUMF2, TSFM, TSPAN31, TUSC1, VOPP1
